Paper: PMC7324290
Gene lists read by software from the paper's tables and supplementary files (Rummagene). Names were converted to human gene symbols, whatever the organism studied; row order is not kept.

Column: 10822_2020_327_MOESM1_ESM.docx-0-Compound; 10822_2020_327_MOESM1_ESM.docx-1-Compound
Caption: Supplementary file 1 (DOCX 607 kb)
Genes (19): FAU, HTR1E, PSMD1, RPS13, RPS15, RPS16, RPS17, RPS18, RPS19, RPS20, RPS21, RPS23, RPS24, RPS25, RPS26, RPS27, RPS28, RPS29, RPS5
